Gene lists read by software from the paper's tables and supplementary files (Rummagene). Names were converted to human gene symbols, whatever the organism studied; row order is not kept.

Genes (6): IL18, CHI3L1, HAVCR1, UMOD, EGF, CCL2
Column: v1.xml-Table_2-Biomarker

Paper: PMC10192098
